Paper: PMC4053806
Gene lists read by software from the paper's tables and supplementary files (Rummagene). Names were converted to human gene symbols, whatever the organism studied; row order is not kept.

Column: gb-2014-15-1-r17-S2.pdf-2-Dataset
Caption: nine segments and target sites are predicted using the remaining segment (see Additional file **2**)  Additional file 2CLIP cross-validation and RNAcompete validation results (PDF). The file contains results of the CLIP cross-validations and RNAcompete evaluations (AUROC and APR), estimated predictive performance using tenfold cross-validation, receiver operating characteristic curves for the CLIP cross-validations and precision-recall curves for the RNAcompete evaluations  Click here for file
Genes (7): ELAVL1 KHDRBS3 PTBP1 RBM4 SNRPA SRSF1 YBX1
